Paper: PMC8024636
Source: Rummagene, which extracts columns of genes from supplementary tables. Genes are given as human symbols even where the study used another organism, and not in the table's order.

Column: Data_Sheet_1.docx-1-Genes
Caption: anti-Iba-1, rabbit anti-AQP4, biotinylated goat anti-IgG. Details on all antibodies have been provided in **Supplementary Table 1**  Click here for additional data file
Genes (6): ADAM17, APP, BACE1, ECE1, IDE, LRP1
